Paper: PMC10153171
Source: Rummagene, which extracts columns of genes from supplementary tables. Genes are given as human symbols even where the study used another organism, and not in the table's order.

Column: media-3.xlsx-Table_S2-Table_S2_List_of_qPCR_primers
Caption: reverse primers for genes of interest and RPLP2 (housekeeping gene control) are listed in **Supplementary Table S2**  Table S2. List of qPCR primers
Genes (8): CANX DDIT3 GABRA1 GABRB2 GABRG2 LMAN1 RPLP2 VCP
